Paper: PMC9933242
Gene lists read by software from the paper's tables and supplementary files (Rummagene). Names were converted to human gene symbols, whatever the organism studied; row order is not kept.

Column: Table_1.docx-2-Gene
Caption: the lung and ESR. The samples information of demographic and characteristics were listed in **Supplementary Table 1**  Click here for additional data file
Genes (21): GATA3 FASLG CXCL14 NOTCH4 IFNB1 NOD1 CARD9 TNFSF15 ARRB2 IRF4 NLRC4 NLRP1 CCL11 IL4 LCN2 CXCL5 IRAK2 LTA4H PDCD1LG2 TRAF6 RIPK2
